Paper: PMC11900870
Gene lists read by software from the paper's tables and supplementary files (Rummagene). Names were converted to human gene symbols, whatever the organism studied; row order is not kept.

Column: sciadv.adq4416.nxml-Table_2-Antibody
Genes (10): MPO HTATIP2 CD4 FOXP3 KRT19 NPY ELANE PECAM1 PDGFRB CD8A
